Paper: PMC12222210 (part 2 of 5)
Source: Rummagene, which extracts columns of genes from supplementary tables. Genes are given as human symbols even where the study used another organism, and not in the table's order.

Column: Table_1.xlsx-S9-Unnamed_18
Genes (1192): FAM90A16 DZIP1 OGDHL FANCD2 FGF7 PNKD ASGR1 CIBAR2 CACYBP PDLIM4 MBOAT2 IL25 MUC21 USP47 STRC ZNF174 CEBPG ELF3 NIN CRAMP1 SLC30A3 CRELD2 MKLN1 GFPT1 GALNT2 MVB12A FAM237A RPS6KL1 RSAD1 DAPP1 MSGN1 GPC2 MAP4K5 SPTLC1 CXXC1 PADI2 MMP14 ETFA HJV PCDHGA9 C1RL SCAP SERPINF2 CD8B ACSF2 INTS11 MAD2L1 SAMD9L ZNF253 SPG21 GLOD4 CFAP251 SLCO1B3 SH2B2 POPDC1 PPIB TRIM56 ADAMTS4 RTP5 KRTAP19-1 DCTN4 AZGP1 PCDHGB3 CHP1 CCDC42 C3orf80 KIR2DL3 EPC2 KRTAP21-1 OIT3 GSDME GIMAP1 MDH2 CLEC11A PRDM7 TMEM242 RPL15 DRC12 RBP7 UGT1A8 ZFP36L1 C7orf33 ADAD1 ZNF57 OR4S1 ZNF124 ZNF354A ZFPL1 ZNF331 MS4A7 TNFRSF13B HNRNPDL ZNF354C PSMD14 RFC1 BRF2 CCDC85B RLN1 MVK KAT5 ZNHIT2 KBTBD11 RBM19 LSM1 OR4F21 RNASE6 SDS YTHDF1 TRAF2 RCSD1 PLVAP KLHL18 GSC SRRM5 GOLGA6L26 PSMG2 KRT2 OBSCN CAPZB SCGB1C2 RALYL DHX15 GRIP2 SRSF3 UBE2E1 ZFTA CPQ OR1E1 TLX1 POLR2L VPS13A RPTN ZNF490 SERPINA9 CDT1 MYO1G MGRN1 CWC15 KNTC1 TGM6 AP3M2 SFTPB MELTF BANF1 GOLGA6L1 TCP11 POU2AF2 VPS26B DDC CNPY2 SLC20A2 MRPL40 ADPRM RPS7 TXNDC16 SNX17 ATG3 PRKD3 SMIM43 EMC10 POFUT1 SETD9 ARHGEF15 IVL TMEM238 TMEM60 LY6G6F CACNG7 ARHGAP45 PHF20L1 NMRAL1 XDH TCF15 VRTN STEAP3 YES1 LAD1 DDX50 EFNA4 UBC TNFSF9 ANKRD46 ZBTB26 GOLGA8F GARIN4 PSMA8 DUSP12 ZNF646 ZNF593 CIRBP TOR4A TMEM42 WBP4 C1GALT1C1L MFSD6 NID1 CPEB1 SCN8A DEFB105B ACVR1B CCDC28B PLEKHN1 CEP57 SH3GL3 PTH2 SNX3 CALR BTBD17 DPH5 FRMD4A SEC24B CEP290 OTOS RHNO1 SETD7 CCNG2 HUS1B ZNF322 FBXL4 ABCF1 FST SLF2 PER1 LRRC17 NUBP2 TMEM38B SYPL2 ASAP2 HSD17B7 LCE1C CLU CRYBA1 PRND NDUFA8 CD226 LTV1 CNGA3 EPG5 TUBE1 EMX2 TMEM71 FBXL13 RRAD SELENOM GIPC3 MAPK14 IDUA A1CF SLC37A4 ATXN10 COMMD9 PRIM2 FRAT2 LYSMD1 PNLDC1 CCDC138 B3GNT9 HTR3D PSMB10 PGAP1 RBM48 FBXO45 RAB33B SESN3 TMEM14B KCNG3 ZCCHC8 ANGEL1 NAA30 PHYHD1 CCDC195 HOMER3 SRP68 PSG2 PRAP1 WDR5B RAE1 THRAP3 MGAT4B UNK UGT2B15 STRA6 TTC39B OR2L13 CLCN6 DOLK POU6F1 ICOSLG LBX2 RUNDC1 RPP40 ZFAND2A SLC2A14 PFKFB4 DHX40 RIMBP3C ABCA3 TWNK STIMATE SPPL2B KRTAP10-3 SPATA31G1 RGPD5 CRYBB2 CAV2 FCRLB GPR32 IQCC MYCBPAP MRPL49 SMOX SYNGR3 AIFM3 CTNNBIP1 ENOSF1 PTDSS2 TFCP2L1 DNAJC17 KRT86 CYB5B PPP1R12B NEU2 EIF4ENIF1 MTFMT KIR2DL1 ASB7 SLC4A5 RAI1 COMMD8 RNASE2 MAP3K1 POTEJ PIP4K2A SLC9C2 WNT10A MAPRE3 GET3 RRAGC TRMT1 ELN PARVA ANXA4 CCKAR F2 ZNF597 AFF3 RASL10A LMAN2 TRAF5 RHEX RAB11A RASIP1 TRANK1 SUV39H2 TMEM230 CASP8 OR11L1 SHISAL2A C1QL3 IFT54 CNTN2 CEP19 BCL2L12 SIRT7 EIF5A2 ATP5ME TMEM109 PSMC6 OR4K17 FOXO3 WASHC1 SETD2 AP5B1 EPS15 HSD11B2 NFIC PKD1 BCAP29 MLN CDKL1 INSL4 NUDT3 HIF1AN CEND1 CD300LG EXOC2 ATP6V1F MYL11 ADGRB3 LRRK1 SLC32A1 SLC19A2 KRT72 OR2G3 BEND7 DENND4B WNT5B KCNMB3 SLITRK5 FZD4 NOL11 OR2T27 LIG1 HSD17B6 KCTD10 P4HA1 NDUFS7 HNRNPAB FAM228A KCNG4 CDK5RAP1 S100A2 HCAR2 RTP3 NDUFAF8 KPRP RNF148 OLIG2 TTBK1 UTP18 S100A1 WDR81 WWTR1 METTL9 KHDRBS1 SNCG H3Y2 SLC25A39 TBX19 ZFPM2 REM1 ACOT7 TAF1D MTREX ZNF398 NTNG2 CIB3 TRIM11 EMILIN2 PRKCA NARS1 GATAD1 BLTP2 PSMD3 CFAP206 CXCL9 PUS7 TUT4 PI4K2B INHBC TBC1D10A COL24A1 ADAT3 MTPAP HDAC4 DNAJC27 MACROD1 SMAGP PIP5K1C AEN CD48 TMX1 ZNF283 CXCR5 ALPK1 C4A AKNAD1 KRABD5 GFM2 MRNIP COMT AIMP2 HNF1A PIAS2 SLC31A1 PRPF4 ZMAT3 NPIPA3 ZNF396 C8orf76 SPAG11B S100A5 JMJD8 ARFGAP2 CRYM PCDHGC4 SLC29A1 CLVS1 SNX8 TMEM116 DEFB104A BBLN SLAMF1 SLC6A9 CYP3A4 C13orf46 EXOC1L NPIPB2 DOC2A VPS4B OR4M2 PGD PDP1 PCBP3 RFC3 WIPF1 CD244 ATXN7L2 RNF4 TLE2 C4orf17 NDE1 ELK4 MARK2 LPA UPK2 WDR97 JTB EFL1 ANP32D CCDC184 CIAO3 KLK3 ACOX1 CLINT1 SLC22A14 CDSN GLMN EPHB4 RNASE13 RNF103-CHMP3 MND1 CHERP RPH3A CKAP5 GSPT1 CABP1 ZNF791 BOP1 DNAAF8 MXD4 NLRC5 CFAP210 TMEM201 HAGH RASEF PRSS33 DPH1 TRAPPC3 RARG TKFC DERL1 GIMAP4 LANCL2 MATK SMIM22 SCN2B CTSW APBA2 GAS2L1 CASZ1 SGF29 TGIF2 TIMCC EYA1 MIMS1 NOL10 EDC3 SMC3 RGSL1 POTEF CTRL RPS27 VILL KRT8 TOP1MT STT3B NCAPH BICD2 C5orf63 SPATA46 THEM5 DES RET RXRG CSF3 CLRN2 SUCLG1 MFNG KRTAP10-5 SETDB1 SULF1 APOA2 PCSK9 TNF CD274 KIZ TRIM74 A2ML1 C16orf86 PLK3 CNNM4 SETX SUSD6 SRSF9 PHGR1 ZBTB42 OXTR PIK3CG METTL2B ZPR1 OR2AK2 RPTOR FAM180B KLF2 DDX41 PRUNE1 PTPRT ZNF718 ASAP1 FEV ACRBP TH RNASEH1 SLA2 COX5B SHROOM3 GUF1 ARL4C ABHD16A MED26 SNRPD3 UCHL5 MAPK8IP2 ZNF764 ALKBH3 MERTK ARL4D BAHD1 ATP6V1G2 PTPMT1 TMEM50B USP17L21 PLPPR4 EGFR BATF3 MCUR1 CRYL1 MFRP REEP4 ANO2 AIRE CRK MTHFR CNPY3 ST6GALNAC2 ARK2C ABCA7 CHRNB1 ZNF423 FBXO16 TMEM229A SF3A3 ITSN1 ANO5 TTLL3 CLCN3 UBAP1 FECH STYXL1 UBLCP1 LDB3 CHN1 FUS DDX25 F11R DEMA1 RGS9BP NAA60 CDK5 NOL3 AOC2 RPL23A OR4X2 PRR12 NAA25 NUMB MPRIP GRID2 STX18 UBE3A IFITM10 HEBP1 TPGS2 MBOAT7 KANSL2 RGS13 CHDH TAF11L11 CSTF3 CYTH2 SERPINE1 SEPTIN8 VSIG10L2 CLDN11 KRTAP13-3 POTEB2 CRTC3 MRGPRX2 ABCA2 ACSS1 SLC33A2 LAIR2 MUC17 TRPV2 BCL2L2 DDX6 SCNN1A SYBU RSPO1 TSPO2 SVOPL COPS8 MINDY3 HBQ1 NUDC MEIOC CLMB EXOC5 CBX7 STT3A NFXL1 LRRC66 CASS4 LDHA ZNF839 CDYL2 GPBP1L1 PRSS21 BTLA EPB41L2 LRIT3 CENPV CLPSL2 PLAC8 ZNF598 FAR1 SHISAL1 RNF112 ZNRD2 PRR18 C16orf78 CIMAP1B RRP1B BICRAL CD300E PLA2G4F NPIPB4 CRYZL1 PTPN12 AADAC PGGHG CYTH1 SLC35B1 RPS10 LPAR5 MTOR CSH2 BAZ2B FAM25A PTER OSM GP5 TSPAN11 EIF2AK1 ERFE EMILIN1 IER2 ZNF680 H4C1 CNOT6 DHX37 SLC1A2 ADHFE1 LPCAT1 PLSCR3 SLC17A9 WASL RIPOR3 SPDYE8 ZNF778 PPP4R4 GFI1 SLC25A10 HRG DEFB109B OGFOD2 ZNF710 SESN1 DCDC2C HACL1 SSR3 MBD1 LRRC41 KCNJ13 NEUROD1 RASSF7 CCDC126 WASF3 THTPA SPACA9 ING5 DDX51 NPIPA5 CRABP2 SRRT FIGNL2 PHF13 MRTFA CMTM4 KRT82 LYZ PSKH1 VAMP5 ATOSB ZNF425 TRIP4 OR4N4C SPEM1 NSUN7 ACOT6 ZFP37 DGKD MED25 RPL37 TNFSF13 FAM53B ZNF722 GLB1L2 IDI1 ALG9 NUP42 GNAT1 TRAFD1 SPATC1L CLTA ITGA8 UCN2 ZNF784 ULK1 NTN4 FLVCR1 PTGDR ADAMTSL3 CUL4A CDK5RAP2 POLR2F SLC25A22 ADGRF3 OR2L2 PDE9A IL26 HKDC1 MT1F TRABD2A ELP6 ATP13A5 PTTG1 LCE4A EFCAB10 LITAF XYLB C11orf68 OR14I1 PAPOLB GPAA1 CHMP5 FAM91A1 ASCL2 MCRIP1 MYRFL LRRC74B GPT ELF2 FAM90A9 ACHE MYCBP2 PRTN3 ROPN1 MACROH2A2 UBA6 UHRF1 NOS2 RIOK3 FBXL3 PSMD2 ZNF670 UTP14C ATP13A4 SUPT16H DRC8 NDUFAB1 PRR23D2 FAM209A EFCAB8 SLC75A1 SUGP1 FKBP1B FAM193B CPEB2 OAS2 CREB3L4 SUMF2 KLF9 LDLRAD3 CNPPD1 NSMF IL5RA PLS1 HOXC12 UQCR10 LRP12 POLK OSTC CCR6 CD53 CCDC86 MGME1 MTUS2 USP17L5 TCF23 TAL2 PI4KA IQANK1 ANO9 HSPD1 CHFR VWA1 ZNF287 ODF4 RPS6KC1 PRRC2B H2BK1 PDE6D ZNF227 PRKAB2 COPS7B PTPN13 HEATR3 ZSCAN21 TM7SF2 CMTM5 GATD3 UNC13A MED12L BAX NUP107 DLX3 CHST10 ATG12 NAV1 GSTA1 SCRIB RBM12B KCNA2 HFE SPHK2 RPS21 SNRPD1 ASXL1 ARRDC2 ABHD4 AOAH MOSPD3 D2HGDH CIMIP7 PLA2R1 COQ6 MIS18BP1 KRTAP22-1 HOXD4 ASCL1 CACTIN MAPKBP1 CAB39 PPIL4 PET117 PSMD11 ERCC6 FIZ1 ZCCHC2 RSRP1 SPDYE2 SLC49A3 FAM78A COPB2 TIMM22 LIPG EBI3 BIRC3 MAPK1IP1L SAMM50 FBXO25 FER1L5 PNISR FAM90A23 SLC25A19 EIF2AK2 PCCA KANSL3 OR4N4 EMC8 EIF2A NCBP1 SERGEF EBLN2 CRCT1 GNAT2 FCGR3A BMPR1A NFAT5 H3-7 RPF1 SLC47A2 NSG1 CHCHD6 AFG3L2 NCBP2 CCDC78 GTF2IRD2 ST3GAL6 SLC66A2 SERF2 GTPBP4 PTK2 CDON MX2 ATP10D PDK1 DNAJC30 OR2T12 OR9A4 FAM170B LSM10 NXPH4 DIAPH3 GGTA1 TRIM52 RNPEP ATP1B3 PARS2 FOXN1 AP3B2 MEIG1 SF3B2 DNPEP SKOR2 RANGRF TIPE2 FCF1 CSHL1 BUB1B PRR14 OMG PIK3IP1 ACTR3B ARMC7 SAPCD1 SMIM44 CHST14 SLC9C1 PDCD7 CIMAP1A DEFB131A DPY19L3 PTH C2orf15 LAT BNIP5 PRIM1 CFAP74 TPGS1 IMMT PLXNA1 ARHGAP8 SMAD6 SLC60A2 VENTX MUC2 SIK1 FIMP1 KDM4D FUBP3 CRADD BCL7A PPP1R7 NPLOC4 ASAH2B FZD2 HACD2 KLHDC7A RTP2 ZDHHC18 COX6B2 LFNG PADI6 BTNL3 WNT3 RORC JPT1 RSPH10B PGAM2 CLDN23 RPL24 TNRC18 SIGLEC1 SFPQ LAMTOR5 UBE3C BST1 SLK PLA2G3 BTN2A2 NOP56 LYZL2 MAVS CTBP2 SRSF2 CARD14 MATCAP2 TUBD1 CDCP1 SNX9 GRK4 ZDHHC11 SNN CACNA1G APOA4 KIAA1549L TUSC1 KLF7 SNX30 UTRN TAS2R3 MPZL1 RPS24 DEFB128 TRAK2 CCDC142 DMRTA2 EIF3B FOXRED1 NCS1 TRIM45 TMEM98 USP17L1 ANAPC16 UBAP2 OR14L1 TECPR2 LSM11 BTF3L4 MCM4 SRXN1 ISG20L2 PLAGL1 BAIAP2L2 PRSS53 VASH2 CATSPERH TBC1D22A ARID3C TP53TG3 ATP5PO STH ARHGEF40 NARF MAP4 CLNK SSTR3 THOC6 ALS2CL PGPEP1L MAGOH UBA52 LRP3 CTCFL HGFAC GDF1 TPX2 POLR3D UNC5B

Column: Table_1.xlsx-S9-Unnamed_19
Genes (1189): DCP1B SMAD3 BCL2L13 FUZ MSTN QTGAL GLRA1 MITD1 GCG VEGFA CHST1 RNF215 PCMTD2 UFC1 THSD1 BBS7 APBB3 ENTREP2 ZNF652 HARS1 MBD4 COL6A1 NPM1 CCDC81 MAPRE1 SLC26A8 TNFSF15 MRPS10 ZP1 BBS2 NCR3 SMKR1 SLC25A21 RBBP8NL POMGNT1 DGAT1 UTP4 KRTAP7-1 ATP6V1B1 PCDHAC2 ERN2 DCPH1 GUCD1 SLC37A3 RTTN RABIF RUMY2 KLF16 KCNJ11 RETSAT FAM185A MAST1 CPO FRRS1 EIF2B1 EIF3L P2RX2 SAMHD1 DRC10 OTOP3 ABR VARS1 OR8D2 IFI35 PLAAT1 PIK3R2 ZNF138 CD300LD IPO13 SOWAHA TSEN34 TAGLN3 CD151 PADI3 DEFB115 NUP210 ASB6 PTX4 MAT2A CNTNAP3B BRSK1 INPP5J ISLR2 FNDC11 RPIA PHYH SNRNP25 CCDC73 TMEM59L PLA2G1B CYB561A3 UXS1 ENTPD4 GPX4 NDFIP1 CREBL2 ERICH2 SKA1 KCTD18 BCL7C USP14 C2orf78 KIF3B TPI1 ZMYND11 PHYHIP IL21 TCEANC2 B3GAT1 SPI1 TTLL2 PLA2G4C APOBEC3A ANKRD18B MDC1 NME2 SC5D SP3 SAP25 IMPDH1 TCF19 LCTL USP17L22 ORC1 IL17A ANO10 CDC40 PLEKHA6 CGREF1 PTPN11 MEGF10 MCUB OAS3 B3GALT9 COL2A1 CAMK2B CPB2 MGAT4C PARD3 DACT2 TGFA TANC1 RNF41 SLC51B NPB PCDHB7 SPDYE3 AQP4 WDPCP RPL34 TMEM123 C11orf96 PPP1R10 GABRB1 DPP4 ST8SIA3 NRGN PABPN1 TRAF1 PIH1D2 PCDHA5 DEFB106B PSTPIP1 AGBL5 LRRC37A2 RGS5 EEFSEC GBA2 OR3A1 MYADML2 SMCHD1 OXGR1 CTHRC1 DCST2 TGFB1I1 PCDHB15 DND1 PRR30 RAB7B DTHD1 ARHGAP26 KLRF1 CTSS GPATCH11 JMJD7-PLA2G4B SPDYE10 GPR132 JUN CXCR6 FES DDR1 OXSM CORT CCDC47 NASP DAB1 OR10K2 FZD3 DNAH6 PUM1 BOC KIF19 ZNF133 LORICRIN CPLX1 BET1L BCL7B SYPL1 TREH TRIM17 PPP4R2 SCML4 BEND3 CENPT ACBD6 MGAT5 KCNAB2 EXOSC10 SNTA1 OLFM4 CRACR2B THEM6 EPHA5 CCT2 TMEM221 PEX11B TP53I13 BAZ2A CCDC6 NEB PHKG1 LGI2 NOSIP OR4F3 GSDMB LRRC75B PHAX PKD2L1 TMBIM1 UBE2J1 TAS2R38 COPG1 NAT8 NOC4L ANKRD61 CRCP XRCC1 HOXD13 KIDINS220 CCDC194 FANCD2OS CEP72 BCO1 TMEM135 NNAT SRSF6 TBC1D2B CLIP1 DLGAP2 MCCD1 PINLYP CINP SCGB3A1 CLEC5A SNRNP35 PWWP2A HIRA CCDC62 LEAP2 PLIN1 ARL15 TRPM7 CKB PCDHGB6 SYNDIG1 FAM194C SRRM3 NLK FANCE ZNF862 NPPC BIRC5 PXMP2 MEAF6 KDM5B HR WDR88 KIAA0319L TREML4 APOBEC3F MAST3 MTHFD2 SLC34A3 MAEA ZNF581 BLMH RPP38 TNFRSF1B LMX1A NDST1 LAPTM5 SLC17A1 SMIM32 CELSR1 DEFA1B PTGIS SLC45A3 FAM43A TMEM234 SLC35G5 PARD6G SLC22A12 SLC9A8 SAA4 RUNX2 EPCAM CORO1A FADS1 RCN3 ZNF212 FMC1 KLF18 CALM2 TBL3 SLTM KCTD2 RALGDS CBX2 OR1C1 PSTPIP2 IL10 DDIT3 APMAP CACNG8 FHIP2B VEGFB KAT6A SPOUT1 TFR2 MBLAC1 GNMT RGP1 UBE2V2 ASTL PHACTR3 ALKBH1 INTS6 STIP1 DEUP1 GATD1 CBARP TOMM7 COPS9 GRM4 KITLG DNAJA3 ANTXR1 OR2W3 TACR2 KCNJ4 KBTBD12 CCDC88C SLC25A40 MED20 NMI DCSTAMP PLCL1 IL10RB PFDN5 LRRC42 NPIPB5 DBF4 TGM4 COL4A2 MS4A5 OGFOD3 LHX3 DGCR2 PLCD1 LRIF1 SPACA4 CD200 OTX1 NKD1 TUBB6 SEZ6L2 SRD5A3 ARSA USP46 ATRIP PARVG DDX55 ESRRA PCDHB4 CHCHD4 IRX4 TAB2 PPM1L MMD2 SERPINA1 SHROOM1 KLHL23 PDIA5 RPS6KA4 ACER1 DARS1 DTWD1 IL40 FAM174B RBIS ZNF732 KIF15 ZNG1F PPP1R42 ASNSD1 OR4Q2 FAM167B GPR107 ZCCHC3 NUP188 SUPT6H CDC42SE1 CCL27 OSBP2 DCP1A RTEL1 DEFB106A PRR5-ARHGAP8 GALNT6 HOXD12 SNTN ZNF408 CCNF CBFB LNPK EIF2AK3 RNF151 TSNARE1 USE1 FAM219B NBPF6 TAF11L14 ARMC3 CTDP1 GUCA1B FAM171A1 KCTD5 PDIA4 SLC12A3 CLXN KYAT1 RBM20 KHDC3L RBP1 SLC6A5 SLC13A2 OR2T1 NAGPA SIM2 INSL6 METTL24 RMI2 PYGO2 SLC40A1 HRH4 TMED6 COPZ1 CPT1B RTP1 EIF5AL1 ARPC4 SEC61G CASP3 CC2D1B PIWIL3 OR8G1 PDAP1 LDLRAD1 CD4 TMEM219 FSD1 TEDC2 RYR3 RTL1 MOGAT3 XCL1 MON1A CEP76 VTCN1 MS4A6A ADRA1D CDC45 ZNF10 XPO7 TANGO2 UBE4A UBE2I CDH23 SLC12A4 OR4F5 CRIP2 LCN8 COL3A1 KLF15 CGB3 TAPBPL MYO3B DRC4 LBH RAB29 PPP2CA IL24 OPLAH ALOX12B ATG5 PYY SACK1G C11orf52 KRTAP25-1 TEK DCDC1 NAGS IGF2 ELL MS4A4E GPATCH2L C19orf25 TEKT1 PCDHGB2 TOMM6 SCG5 CDC5L SDHC SSX2IP NXT1 GLRX5 SELL POLH PREPL BTAF1 HYLS1 DDX21 ESRRB TP53TG3D GPR83 POLGARF POLR3K GLE1 AUP1 ZAN BCL2L2-PABPN1 RSPRY1 ADD1 ZDHHC13 HSPBAP1 LYZL1 LRRC27 NCLN ADRA2C NME1-NME2 SOWAHC IRX2 FZD9 CMTM3 SPECC1L CCDC110 JAG1 MRPL20 GARIN5B CYP21A2 PHPT1 EHMT1 TMEM37 DTX3 VN1R4 MESP1 GEM APOBEC3B CLYBL BRK1 HECTD3 GADL1 SLC39A11 DCUN1D4 WDR6 TSG101 SNRNP200 CEP83 ENTR1 RGS8 COPE OR2V2 USP34 SAT2 PILRA UBE2J2 BRF1 CD207 TPPP SORBS3 DLEC1 CSNK1G2 SMNDC1 HES3 NTN1 NR1D1 NAPB C6orf163 TIGD7 SLC15A3 DDX54 BTN3A3 UHRF2 APOLD1 CRLF3 GALE SIRPD SPEM3 PPEF2 METRNL LRRC34 CALML5 ALDH3A2 CDK5R2 KRTAP10-10 ACAA2 GABPB1 C1QTNF8 RASL12 CSRNP1 ATAD3A POR CIMIP6 CACNA2D3 NAGK XIRP1 VKORC1L1 ADGRA1 PLBD2 ABCC4 C1orf216 RRAGA SLC23A2 OR2C1 FSTL5 OXT SF1 SLC29A3 ZNF511 ZNF792 TMEM127 FNTA KRTAP19-6 UQCC2 RUSC2 DCST1 JMJD7 TRPM1 TNS2 THOC1 RWDD4 TERT SERPINA2 FILIP1L LTC4S KCNQ3 RPL35A DNAJC24 VPS9D1 CD37 PTGS1 IL17F DNAJB6 PML KCNJ6 SUCNR1 POLR3C SMCP DNAJB8 FKBP15 H3Y1 ATF7IP2 RAB38 ZNF845 TRAP1 CD3E JSRP1 GRIN2B HSDL1 SLC39A9 TRAPPC10 HECTD4 GTF2H5 C10orf53 SMYD2 ZFHX3 SDF2 HOXC6 DKKL1 ST3GAL3 LINS1 PLAT FBXO4 GPR31 MYH7 SPDYE21 FRMD1 WWOX UPF1 ELP3 TTC29 TSGA10IP XPC CHRND CAPN14 SPMIP4 LRRC39 TFB1M ALDH8A1 SRSF8 PTK7 RAPGEF5 TBCE ZNF181 HDAC3 LCMT2 JRKL PLIN3 SNTG2 H1-2 SEMA3G MRGPRX4 HLA-C ITGAD PAWR SMIM24 ITGA10 CD247 ST3GAL5 GGPS1 RBBP8 RTN4RL1 PPIAL4A ANTKMT TRAPPC1 SLC9A1 DZANK1 ZNF487 MRGBP TMPRSS11A ALDH4A1 HMGA1 EIF4A1 ITIH4 PADI1 DYNC2I1 FAM220A TJP1 NME1 CCDC181 TCF7L2 HDHD3 FANCG PRR5L SEZ6 RUBCNL WFDC1 ARMC6 PAXX RMND5B NIPAL3 EFS BABAM1 MTO1 PCGF1 SHBG RUFY4 PLA2G12B MAD2L1BP TMEM184A SYT8 PRR35 UBFD1 OR11G2 CLEC12A TMEM167B PSMC3 NIP7 SNRNP70 CDKL2 ANKHD1 STAC TMEM190 SMLR1 LYPLA1 HPD SCN4B PEX13 EMP1 TMEM258 PDE4C DHRS13 CYP11B1 REELD1 METTL17 WDR26 SLC41A1 GABARAP CHPF KIF14 HOOK1 SLC13A5 HSD17B14 WT1 PRM3 CARS2 DEF8 TMEM191C PTPRM LZIC SPO11 TTI1 EDF1 LCE1E ACSF3 CSTL1 PPP1R15B PIK3R1 LRPAP1 EIF4E2 HERPUD2 FBXO6 FBXO48 ARAP2 WDR18 TOE1 FCN3 NCR1 RNGTT VASH1 LILRB5 FAHD1 KLF10 ZNF285 LPIN2 CDC26 UGT1A7 RND2 NACA CD8A NEUROG1 OGFOD1 PICK1 KRTAP5-6 NDUFA10 NAA15 MTSS1 DYNC1I2 INPP5E KCNA7 CHEK1 COL26A1 SPACA7 TACO1 CEBPB AQP7 TNFRSF10A CBY2 VPS29 INPP5F GPR171 GREB1 AP1G2 STOX1 IL17RC ATP1B1 GPRC5A BEST3 SEC13 CLDN20 CIITA ARFIP1 PLA2G4D NUBP1 SAMSN1 PLCB3 PDF NPTN NAF1 GMIP CSTB XRCC3 MCMBP WDR53 GRINA TANK SLIT3 KRT77 CUL7 CP CDCP2 TNNT2 HERC2 GLRX3 TFEB NPIPA2 SPATA31D3 GOLGA6L6 GOLGA8O CFI SPOP RAB8A LCP2 OAZ3 SELENOO COX19 PTGDS IKBKE CCDC171 LAG3 FDFT1 NGB SPMIP1 ITK TMEM259 UGT1A9 SLC51A GMEB2 GALNS ARPP19 COL22A1 FLT4 DRD5 COG8 TAF11L7 FAM81B B3GNT2 ARHGAP15 DVL3 RAX2 ENPP6 MEX3B NR3C1 POLG DARS2 MIIP BST2 CLEC4D STAG3 IL22RA1 BMI1 KHSRP NEMP2 WBP1 LRRC32 SRGAP2 UBE2S XPO1 ALOX12 DIPK1A TXNIP TMEM92 C12orf42 SLC25A15 USHBP1 CLN8 HRURF PRRG2 UBA7 LIN54 NEK4 CPSF1 MMP7 CCM2 ZXDC CELF5 UNC119 FAM90A11 MYOZ3 MLPH CLRN1 ANKRD30A GSTA5 AMOTL2 AAAS CFAP184 KDM4E ATF4 GNRHR PALB2 OXCT1 IFT25 TNFRSF1A ZNF605 STX4 FIGNL1 MICALL1 KRT85 TP53I3 DOK7 SCT MCHR2 GAL3ST2 CNEP1R1 GGTLC3 B3GALT6 SLC10A6 NMB SPATC1 ARHGEF7 MGAM COL9A3 CELF1 KIF9 LUC7L2 SMIM10L3 JUNB PCSK4 LSM7 WASHC2A TCAIM GK5 LCE1F RBM17 PTPRC DGLUCY FBXO39 PMVK SCN5A USF3 APOA5 TRIM44 POU4F2 EEF1AKMT1 MPIG6B TLK1 MPZ MUTYH SOCS1 RAD54B LRP1 C20orf203 MRPS18A B3GAT2 PSMA5 SEC23B HRNR SSH2 KALRN MAP4K2 TMEM150A CES3 FOXI1 ATR SRRM2 FAM161B CD2BP2 TOPAZ1 KLK1 IL17REL KCNV1 HGSNAT C3orf52 CPSF6 MAP3K14 MGARP C12orf71 ZGPAT BTBD10 FCRL5 WDSUB1 CRTC1 CNTFR CEBPZ DRC5 DYRK2 HNRNPA1 TAF11L10 LAMA5 NUPR1 MOB3A AKT1 SPRR1B PCDHGA1 IER5L C6orf132 TCP10L MAP3K8 ZNF648 ZFAND2B GPC1 EPHA10 PTPRZ1 PIP5KL1 TMPRSS3 ZNF415 SRGAP1 TUFT1 UGT1A3 PCDHA9 RAB3IP FAM133B BCO2 RDH14 CCL26 PDIK1L RPL6 FLCN TUBA3C SEC31B SPATA3 BAIAP3 PUS3 NR0B2 TAMALIN TFPT DNAJC15 TMEM220 AP4E1 CRYAA DXO SS18 ECI1 NUDCD3 ANK3 SCART1 TCEA1 SMIM41 CENPB XXYLT1 PHF7 ERICH6 BPIFB3 RGS21 STBD1 TRPM3 SPMIP3 SHE FASTK GALNT15 RNF227 PTPRR NPPA UGT2A3 UBR4 LGALS1 MRPL30 SIDT2 KPLCE PRXL2C PDHX MPZL2 DAGLA ADGRB2 ITIH3 TEPSIN NUDT1 FGF12 MXI1 TSTD1 ZNF45 TNK2 VAMP2 ARMC1 NELFB PCDHA12 EXT2 NSMCE2 STK38 DMRT1 WTIP GDF3 TMEM43 SARS1 LCN12 LZTS3 SMC1B TG HSPE1-MOB4 OR4F29 ADI1 PIM3 SCARA5 LENEP TATDN2 GSTA4 ALG11 G6PC1 NPIPB3

Column: Table_1.xlsx-S9-Unnamed_20
Genes (1188): SMIM38 COL19A1 TOR2A FERMT3 CLEC16A USP17L13 WFIKKN2 GGT5 CFB ZSWIM4 SCFD2 RSPH3 POLDIP2 ANKRD13B ALMS1 KRTAP13-4 TMEM65 RPLP2 EIF4EBP3 CFAP410 WDR1 ZNF589 FHL2 CACNA2D4 DOC2B TMEM156 CLEC2D SEC23IP ZNF512B NDUFB10 DEFB107A PDCD5 RP1 NPY5R MRE11 COPS5 GAS7 GRN UBL4B ZNF222 GOLGA6L4 CENPL SGCA TEX261 MGAT1 AMIGO3 PARVB FAM90A8 DHX16 YIPF3 KLHL41 JPT2 CDK19 TRPV5 MYH1 RFNG ITGB6 GJD4 DENND10 ERP29 KIFAP3 HNRNPD UBN1 DPAGT1 DDX56 S100A14 RNASE12 ZDHHC22 PDE3A TRMT2A ZNF225 IL1R2 OSBPL1A FKBP6 CFAP157 ULK3 SLC52A2 C9orf43 MICU2 PCDHA1 ASB15 NEURL4 H4C3 IP6K3 SULT4A1 SRGAP2C RBBP9 IL13 POTEG PWP2 GNB2 AACS ZYG11B ERVW-1 FOXN4 IGSF23 DYTN RND3 ZBTB17 BATF2 TASOR2 ENTPD1 DPPA5 GSAP PCBP2 SH2B1 LTB C12orf76 CFL2 ZDHHC14 ANKRD65 FADD P2RX7 UPK3BL2 LRRC19 B4GALT2 GATA5 KCNE2 EXOSC4 TAF11L13 NBPF12 USP17L30 SCAF1 SLC45A4 APOM ACER2 KHDC1L SPATA31A6 DENND2A SPPL2A DNAAF9 PSG4 IK CAPN10 PEAR1 BICRA BBX HMX1 HES1 ZHX1-C8orf76 REST CAPS2 TTC4 SLC39A1 HYAL1 SPAG11A GRAP2 PAEP OSGEPL1 TMPRSS7 GPAM OSBPL3 AMZ2 DPRX ZNF554 IFNG TNPO3 OR4F6 METTL27 EWSR1 CDNF KDM4F SLC18A1 NLRC3 FAM90A3 LIX1L OR10G2 TFEC MRPS26 EPPK1 TEAD3 ZFYVE9 DEFB1 IQGAP2 SIAH1 SENP3 MRGPRF FARS2 GSTM2 DMTN PIANP SLC10A1 CYSTM1 ZNF300 HCK SGCB ST6GAL1 ADAT2 WBP2 CNOT9 PPP1R13B MSANTD7 INPP5D ZSCAN2 CHIT1 GCNT2 RASGRP2 CDK5R1 R3HDM2 CFAP61 ODF2 ZCCHC4 NRSN2 PARP2 CFAP97 SLC18A3 CNR2 GORAB NAPEPLD HPN PGAM1 HSH2D FYCO1 AEBP1 NR1H3 SLC37A1 PITX2 RAPGEF1 MX1 DMTF1 PCDHB13 TLDC2 UBALD1 NSD3 YEATS2 CTCF DNAJC3 PTMS OLFM1 FLT1 TMEM260 KRTAP20-4 BMP8A PCDHGC5 PERP EEF1A1 ACTBL2 MAP1A FUOM TAS1R1 JAK3 PRDX1 NT5C2 ATF3 LAMTOR3 GRWD1 OR2T3 GSTK1 NINL C16orf96 MRPS31 ZCWPW1 LYSMD2 WDR31 TMEM101 ITGA9 RFC4 CPSF4 GOLGA4 IL3 LZTFL1 INKA1 UNCX SEMA3F KLC4 MAGEL2 TMCO4 MRPL27 EEA1 DDA1 NUP43 NAXE E2F5 NKAIN1 NPC2 ENTREP1 MCM6 NOMO3 RSL1D1 KIF1B HTRA3 MEOX2 VIM ATP6V1E2 COX7A2L CD1C STK11IP CREB3 SUN2 SAC3D1 NUB1 INSM1 KDM4A CCDC198 P2RY13 CROCC CCDC150 PCDHB2 ERLIN2 LCE2A GNL2 GZMM RBFOX1 SCAF4 PRKAG3 CRYGC GPHA2 INTS3 C13orf42 GPN3 TMTC4 KCNK13 STOM MYLK PPP1R3G OCA2 CFAP141 ODAPH MYO15B ALPP SMIM8 LHB AGO4 NUDT18 EBF4 RNPS1 MICU1 CLCN7 IRGM KPNA2 CASP2 LECT2 U2AF2 GNRH2 ZC3H7A DUS2 ELOVL6 PLPPR3 PSMB11 NCOR2 IL31 ZNF276 HGS PLEKHH2 PREP RCHY1 ASXL2 KRCC1 CNBP NENF CHAT ZNF101 GAL3ST3 FNDC10 PRMT7 MAMSTR STEAP4 PGF MAP3K19 MRPL14 TSR1 ZNF595 DDX39B ITPR3 DRAM2 CAMP TM2D3 MED10 MTMR6 NCOA7 MTRES1 INPP5K TPRKB ULBP3 DPPA3 RNASE10 NCDN YARS2 TLX3 UBE2L3 AGL LARP7 PEX3 TAS2R4 TARBP2 MAP7 IP6K1 PRPF38A CXCR1 BMAL2 CFAP298 FAM216A MARCKS ZKSCAN7 ABCA8 RNF212 MBNL2 JAML MT1G THRA PPP1R12A TTC7B PPTC7 SFTPC ZNF623 ATP5F1B OST4 KLRB1 FAM221B MYL7 SORBS2 EXOSC9 TMPRSS11E PPP1R3B PPP1R9B ANKRD40 RANBP9 LRCOL1 CCDC69 BTN3A2 C1orf232 TRIM36 B4GALT3 NDEL1 AFF1 CDK18 ADAM19 HMG20A CHTF18 NMS PPP2R2D HMX2 FOXK1 H1-0 THSD8 SINHCAF CCR2 SLC26A1 GNG2 KLHDC8A ADH1A JPH4 DUS1L MITF SRP72 TEC RAB3A PMS2 GOSR1 GRIFIN NPIPB12 P3R3URF-PIK3R3 CEP120 PSMB4 SUPV3L1 ITPA GNB3 MSRA PUS1 POU5F2 BLNK EIF3M MUC6 ZNF112 CRYAB CLSTN1 SCGN TEX12 SRPK1 CEBPA ZFP62 PROM1 ORC2 ST18 PGLS SACK1F ADAP1 MRPL36 IFT38 NSMCE3 TMA16 EEF2K DNM1L ZNF785 CAPN3 GPR157 TLX2 TRIB1 LCE3A RASSF3 SHMT1 RNF186 SPDYE6 TEX53 WDR19 CD163L1 REPIN1 RARS2 RNF10 SMIM5 GPAT4 WDFY2 TUBGCP5 CD3G THAP3 PNMA1 EFCAB12 CFTR TSPEAR MRPL51 MAML1 ZBTB24 MYSM1 PGRMC2 SLC7A6 UGT1A6 SOFU1 HS6ST3 CEP15 SOCS2 SPG7 SERPINB12 SLC25A25 RPL22L1 PPIL6 VIL1 ASPRV1 ITGA1 PRSS38 AGO1 KCNB1 WDR7 PTH1R SPIN1 MARCHF5 PTOV1 ZNF750 DR1 SIPA1 SETSIP HOXC4 PTAR1 SLC22A2 ZBTB7A SMIM3 NLRP7 EPHX2 ANKIB1 DNMT3A RHOH DGCR6L KRT74 MPDU1 GGCX RBM28 NR5A2 HADH RNF34 ZNF26 PPDPF SNAPC4 PROK2 MXRA7 PTP4A2 CD1D RNPEPL1 CRACD NOL4L KCNU1 KLHL33 NTN3 NUDT16L1 OR4K14 GLUL NKX2-1 GRPEL1 MMP25 EZH2 LCE2D GALNT16 TNFSF14 NBPF26 SYT7 NOP14 GLB1L GJB5 NDRG2 CHCHD2 CCDC154 FBXO3 USP5 TUBGCP3 SLC27A3 PNPLA1 ASL MRPL24 ABCC3 ITFG2 ACVR2B PGCKA1 AKR1E2 CDC25A WEE2 OR4F15 ERLN BUB1 CHD1 RTRAF N4BP1 CORO1C H2BC9 PCDHGA8 ATP5MG MYOD1 OR4X1 POU1F1 PXDN CHRNA7 DBT ERVFRD-1 TAS2R40 PLPP7 PCDHGA2 DHDDS DIAPH1 MPHOSPH8 MOSMO NPIPB11 SPA17 RASSF5 SBNO2 ETFBKMT GTF3C2 FKBP4 NDUFB3 ZNF267 EVA1B TFF2 TMEM270 SKI CLASP1 IQCJ-SCHIP1 STXBP1 NDNF MTLN AP5M1 RBM22 OR11H7 S100A7A PWWP2B WDR76 BUD23 CDC42EP1 CHMP3 SYTL3 DIS3L2 GOLGA7 PDZK1 GLIS1 CDH15 OAS1 H2AC6 PLXNC1 POU2F1 ADCY3 SPRR2D RHBDF2 OR6B3 GVQW3 TSPAN33 LY6G6D TMEM210 PMCH FBXL7 ADIPOR2 OR4C5 TIFA SEC16A GSC2 LILRB2 AP3D1 RNF170 TMEM175 CCL21 ATAD3B ENDOU HCAR3 CCNB1IP1 NUP160 HMGN2 HIP1R CFAP52 RCL1 MT3 PHLDB1 PRSS27 TMEM120A PPA1 PLXNA4 RAB40C PSEN2 ATP2C2 PSMD9 TOR1A OR2M2 DRICH1 THAP1 ZNF705A NTAN1 CDK11B TRIM63 RPL27 SAXO1 IMPG2 PFKM FAM89B APLF GPR84 LRRC8A IRS2 LILRA4 TESK1 DIDO1 DEFB116 RASA4 ST3GAL2 SREBF1 CRHBP THBD KIR3DL1 APEX1 BLVRA PDS5A MYO18A FRMD6 CXCL10 RPUSD4 DPH7 SPIRE1 KRTAP15-1 FCN1 ZNF236 ARNT CAST GIMAP7 SPRR3 ARMC2 SLC6A19 SERINC2 UNKL CACNA1A TBXT GAN QRSL1 CXCR2 CCDC127 TMDD1 MOK PHTF2 TBC1D19 GSTM5 FAM90A1 PTGES2 C4B CAMK4 PIK3AP1 GABPB2 MIB1 POLR3A COL1A1 GGTLC1 DERL3 VWA5A CA1 ZNF230 IQCN KRT80 PLA2G4E MTFR1L KCTD20 STX1B APOBEC3C ATG9B NUDT14 HRH1 RTF2 CIMIP5 SAA1 COPS3 TWIST2 LSG1 CAPS YKT6 CREB1 RPL26L1 DCAF12 ARHGEF19 KRTAP10-1 SAFB2 EME2 RNF223 UGT2B10 ZNF891 WDR54 RTCA NMUR1 TFAP2E PABPC1 PSME3 AKR1C2 SLC16A5 DDX46 AVPR1A SACM1L TBC1D8 CRYBG1 FNBP4 PAH LCN2 YWHAQ MRLN DNAJC5 LRP4 MRPS15 RBCK1 CDC42EP2 HHLA1 IGF2BP3 USP17L24 C12orf57 RNF213 CLDN24 DIXDC1 PHYKPL GOLPH3 CSNK1E ANAPC13 NAE1 TCF24 ZNF221 APOBEC3H SERPINA3 GPX1 KLHL26 DBF4B PSORS1C1 MRPL28 POP7 NPIPB13 SRSF5 SYCE2 NUP62 SNX31 ZC3H12A LSS TAB1 S100A7 DCTN1 CS TUBA3E APBA3 MRPL52 FUT5 QPRT HMCN2 ESYT2 SAR1B TMEM129 NOXRED1 ATRAID LYL1 PEMT BRICD5 FRAT1 GABRD PAQR8 TRPT1 BBOF1 OR5AU1 LY6L FOXD4 MTRFR FAM120AOS FNIP1 KRTAP8-1 SERPINH1 RPS17 GCNT7 SIAH2 TUFM DEFB103A OR8B12 MAP2K1 MPG PERCC1 ZNF284 GRAMD2B TAS1R3 TMEM276 CANT1 ELANE CABCOCO1 IQCE KLF17 DNAH11 ACTB OR6K2 H3C3 COG4 CCL19 RAB3GAP1 SGK3 HMGB1 LY6G5C BPIFB6 KCNMA1 RAD21 ITPRIPL1 EIF2AK4 LIN52 NRN1L SMIM11 STK38L SIRT3 ACP1 RTN4IP1 SLC10A7 DCAF6 EHMT2 OR8G3 PFN2 PLK5 CLDN3 RB1CC1 C1orf35 CATSPERE GALNT12 SMURF2 TMEM204 ENTPD5 PPM1B ALKBH2 SERAC1 LMO4 DPH3 ISL2 CFAP276 HELT TGM2 NPIPA9 DENND4A GRTP1 TRAF7 NCKAP1L FRS2 GCHFR SND1 PADI4 HNRNPK LCN6 CACNA1B LCE1D NUP93 ATP2A2 SHH TMEM131L PHLDB2 OSBPL8 RGS4 AHDC1 LDHAL6A RBAK TTYH1 UNG ATF2 AKR1A1 YDJC NIPA1 CHPF2 GALNT1 SAMD7 ATG4B ZCCHC17 TMIGD1 MEA1 YIPF5 SIK2 SLC35E1 CHRNA6 HDAC7 ZNF219 MED17 C8orf33 AMHR2 KCTD12 SAAL1 CCDC57 HIKESHI ULBP2 SMTN CDC42BPA OR8G5 CLSPN BIRC7 H2AC7 GOLPH3L PCNT SVIL ANKRD36 ATPAF2 CXCL11 TRIB3 BAZ1B OSCP1 STK17A ROCK2 THOC5 C19orf85 CFAP96 KAT14 MZT2B CENPP OR4L1 MIF4GD MYL5 SPMAP2L CLCNKA SLX9 METTL16 VDAC3 CDK20 CSH1 IL12RB1 FYTTD1 CYP2U1 BRDT SOAT2 MADD CYRIA COPS6 CLGN ANK1 SLA DOT1L ADH6 MAP2K3 TKT VWCE SRARP P3H3 KDR ALDH1A3 ZNF771 CYB5D1 UGT2B7 SYNGR2 LARP1B DEFA6 MS4A15 SPATA31F1 UVRAG CCNL1 GIMAP6 TAGAP FAM114A1 CLEC18C CALHM2 DEFB130B ACOXL PINX1 SLC5A10 TSPAN15 CACNA1H PHLPP1 PIK3CD BZW1 BRAT1 CDH6 WDR90 RABGAP1 HSPB7 GATC TNNI3 MUS81 NKX6-3 ARK2N PLPBP BYSL TUBB4A C1R PDIA3 BTBD2 HSPA1A MYB GATA4 FGF18 POTEE FMN1 RCCD1 SLC7A9 AHCYL1 APOF ABCG8 KIAA1958 PLAAT3 NETO2 CES2 C6orf52 DNAAF5 NMNAT1 RRP36 DOCK10 QARS1 DAG1 MOCOS MARCHF3 UAP1L1 TMEM61 RPS13 MMP27 SIAH3 LRRC59 LYPD2 INHBE CTSE ZNF24 TMEM158 ANKRD63 CRBN FAM90A18 IFT74 COA7 GPR18 LCN1 RILP PHF10 TGDS CNST ZNF205 SRSF10 TBL1XR1 YWHAE RNF135 CKMT1B DYM RBL1 DHRS12 FGF9 VTI1A RNF25 FGFR1 TMED8 OTOP2 ARHGAP9 IFNGR2 NSUN5 GKN2 LYPD3 LDLRAD4 ERC1 AKR7A2 MYBPH IVD STK40 LY6H B9D1 TELO2 TTC22 CFAP68 NTRK1 KRTAP5-3 SMIM26 ALPG UBR2 USP4 USP39 BICDL2 FSCN2 TMEM216 BASP1 IL1R1 TIAM1 LSM14B WDR73 FIRRM LGR6 GPSM1 HSF1
